Paper: PMC6599665
Gene lists read by software from the paper's tables and supplementary files (Rummagene). Names were converted to human gene symbols, whatever the organism studied; row order is not kept.

Column: thnov09p4265.nxml--Gene_Symbol
Caption: Table **2**  B-dECM and P-dECM protein MS with regulation of COL4A2MPRIPDBN1RPL31MYL9RPS8LMO7COL4A2RPL13RPL7RPL4MYO6RPL13ARPL7AARPC5LTRIOBPHMCN1LIMA1MYO1CMYH9ACTC1FBLN2ARPC2MRLC3TGFBIMYL6GSNACTINLGALS3HSPG2NT5EGAPDHCAV1FBLN1GNAI2LGALS1LOXMBP1GNB2L1TMEM43SPARCMOXD1COL15A1ATANXA5
Genes (41): MYL6, DBN1, RPL31, ARPC5L, LOX, GSN, FBLN2, MYL12A, MYO1C, MYH9, CAV1, NT5E, MYO6, ANXA5, FBLN1, HMCN1, LMO7, TMEM43, RPL13A, COL15A1, LGALS3, LIMA1, SPARC, MYL9, RACK1, HSPG2, TRIOBP, RPL13, RPL7, RPS8, MPRIP, ACTC1, LGALS1, RPL4, ARPC2, MOXD1, GAPDH, RPL7A, COL4A2, GNAI2, TGFBI
